Paper: PMC3879080
Gene lists read by software from the paper's tables and supplementary files (Rummagene). Names were converted to human gene symbols, whatever the organism studied; row order is not kept.

Column: v1.xml-Table_2-Cellulartarget
Genes (14): BACH1, BBC3, BCLAF1, CASP3, IKBKE, IRAK1, MAF1, MICB, MYD88, NFIB, NFKBIA, RBL2, SMAD5, THBS1
